Paper: PMC12433875
Source: Rummagene, which extracts columns of genes from supplementary tables. Genes are given as human symbols even where the study used another organism, and not in the table's order.

Column: Table1.xlsx-UP_REGULATED_CC-geneID
Genes (12): APOE, AR, BSCL2, CEBPA, EEF1A1, EEF2, GRN, PDGFRA, PLAU, PRDX1, PTGS2, SDHC

Column: Table1.xlsx-UP_REGULATED_NCG-geneID
Genes (6): AR, CEBPA, EEF1A1, FAS, FGFR1, PDGFRA

Column: Table1.xlsx-UP_REGULATED_ReactomePA-geneID
Genes (16): APOE, AR, CEBPA, EEF1A1, EEF2, EFEMP1, FAS, FGFR1, HOXC4, LEP, PCK1, PDGFRA, PLAU, PRDX1, PTGS2, SDHC

Column: Table2.csv--SYMBOL
Genes (49): A2M, APOE, AR, BDNF, BSCL2, CEBPA, CTNNB1, EEF1A1, EEF2, EFEMP1, ELN, EP300, FAS, FGF21, FGFR1, FOXM1, FOXO1, FOXO3, FOXO4, GDF11, GRN, HOXC4, HSP90AA1, HSPA1A, HSPA1B, IGFBP3, IL6, IRS2, JAK2, LEP, LEPR, MTOR, MXD1, NGFR, PCK1, PDGFRA, PLAU, PPM1D, PRDX1, PRKDC, PTGS2, PYCR1, RICTOR, S100B, SDHC, SIRT1, STAT3, STAT5A, TRPV1

Column: Table4.xls-Table_S2-Unnamed_1
Genes (306): A2M, ABL1, ADCY5, AGPAT2, AGTR1, AIFM1, AKT1, APEX1, APOC3, APOE, APP, APTX, AR, ARHGAP1, ATF2, ATM, ATP5PO, ATR, BAK1, BAX, BCL2, BDNF, BLM, BMAL1, BMI1, BRCA1, BRCA2, BSCL2, BUB1B, BUB3, C1QA, CACNA1A, CAT, CCN2, CCNA2, CDC42, CDK1, CDK7, CDKN1A, CDKN2A, CDKN2B, CEBPA, CEBPB, CETP, CHEK2, CISD2, CLOCK, CLU, CNR1, COQ7, CREB1, CREBBP, CSNK1E, CTF1, CTNNB1, DBN1, DDIT3, DGAT1, DLL3, E2F1, EEF1A1, EEF1E1, EEF2, EFEMP1, EGF, EGFR, EGR1, EIF5A2, ELN, EMD, EP300, EPOR, EPS8, ERBB2, ERCC1, ERCC2, ERCC3, ERCC4, ERCC5, ERCC6, ERCC8, ESR1, FAS, FEN1, FGF21, FGF23, FGFR1, FLT1, FOS, FOXM1, FOXO1, FOXO3, FOXO4, GCLC, GCLM, GDF11, GH1, GHR, GHRH, GHRHR, GPX1, GPX4, GRB2, GRN, GSK3A, GSK3B, GSR, GSS, GSTA4, GSTP1, GTF2H2, H2AX, HBP1, HDAC1, HDAC2, HDAC3, HELLS, HESX1, HIC1, HIF1A, HMGB1, HMGB2, HOXB7, HOXC4, HRAS, HSF1, HSP90AA1, HSPA1A, HSPA1B, HSPA8, HSPA9, HSPD1, HTRA2, HTT, IFNB1, IGF1, IGF1R, IGF2, IGFBP2, IGFBP3, IKBKB, IL2, IL2RG, IL6, IL7, IL7R, INS, INSR, IRS1, IRS2, JAK2, JUN, JUND, KCNA3, KL, LEP, LEPR, LMNA, LMNB1, LRP2, MAP3K5, MAPK14, MAPK3, MAPK8, MAPK9, MAPT, MAX, MDM2, MED1, MIF, MLH1, MSRA, MT-CO1, MT1E, MTOR, MXD1, MXI1, MYC, NBN, NCOR1, NCOR2, NFE2L1, NFE2L2, NFKB1, NFKB2, NFKBIA, NGF, NGFR, NOG, NR3C1, NRG1, NUDT1, PAPPA, PARP1, PCK1, PCMT1, PCNA, PDGFB, PDGFRA, PDGFRB, PDPK1, PEX5, PIK3CA, PIK3CB, PIK3R1, PIN1, PLAU, PLCG2, PMCH, PML, POLA1, POLB, POLD1, POLG, PON1, POU1F1, PPARA, PPARG, PPARGC1A, PPM1D, PPP1CA, PRDX1, PRKCA, PRKCD, PRKDC, PROP1, PSEN1, PTEN, PTGS2, PTK2, PTK2B, PTPN1, PTPN11, PYCR1, RAD51, RAD52, RAE1, RB1, RECQL4, RELA, RET, RGN, RICTOR, RPA1, S100B, SDHC, SERPINE1, SHC1, SIN3A, SIRT1, SIRT3, SIRT6, SIRT7, SLC13A1, SNCG, SOCS2, SOD1, SOD2, SP1, SPRTN, SQSTM1, SST, SSTR3, STAT3, STAT5A, STAT5B, STK11, STUB1, SUMO1, SUN1, TAF1, TBP, TCF3, TERF1, TERF2, TERT, TFAP2A, TFDP1, TGFB1, TNF, TOP1, TOP2A, TOP2B, TOP3B, TP53, TP53BP1, TP63, TP73, TPP2, TRAP1, TRPV1, TXN, UBB, UBE2I, UCHL1, UCP1, UCP2, UCP3, VCP, VEGFA, WRN, XPA, XRCC5, XRCC6, YWHAZ, ZMPSTE24
